Paper: PMC10685657
Source: Rummagene, which extracts columns of genes from supplementary tables. Genes are given as human symbols even where the study used another organism, and not in the table's order.

Column: 13148_2023_1606_MOESM1_ESM.docx-0-Supplementary_table_1_Primers_for_qRT-PCR
Caption: Then we generated ubiquitination-null mutants (EZH2 K6**1**)  Additional file 1. Supplementary Information-clinical epigenetics
Genes (10): CCND1 RAD51C SNAI2 HSPD1 KRAS EZH2 TRIP12 MAPK15 SNAI1 SOX17
